Paper: PMC12465878
Source: Rummagene, which extracts columns of genes from supplementary tables. Genes are given as human symbols even where the study used another organism, and not in the table's order.

Column: 13567_2025_Article_1617.nxml-Table_1-Gene
Genes (10): RHOA CLDN1 MYL9 GAPDH CDH1 ABCA12 RGS4 GREM1 IFIT1 RSAD2

Column: 13567_2025_1617_MOESM2_ESM.xlsx-Additional_file_2-Additional_file_2_DE_mRNAs_were_identified_between_the_RHOA-KO_and_WT_group
Genes (1330): MGAM SLC38A2 LNPEP SLC25A47 AURKB SBSPON CCNE2 FXYD3 HJURP TTLL8 CEMIP BCL2L14 ODAD2 MME SCGN AGT ADAMTS1 TMCC2 SQOR ADAMTS13 TAGLN ECT2 PTGIS TMEM74 BCAT1 CENPI KCNQ4 TRIB3 PGAM2 GAL3ST2 TAS2R41 MLF1 SLCO2B1 PCDH15 BATF2 COL17A1 PAX9 NPPB FMR1NB IL12B RRM2 GALNT6 SERPINB5 NEK2 CEP57L1 PAIP2B CDK1 RELL2 PRLR SLC12A1 PRSS35 KLF15 SLC25A33 MIS18A ARHGAP28 SIGLEC14 RCN3 DLX1 DLGAP5 CALR3 MASTL PMEPA1 ITGA4 SRPX2 SLA PCDHB6 MMP7 SAPCD2 STX1A KRT222 NUAK2 LRRC8E FAM124A ARRB1 POLQ FTCD LCN6 CIITA SIAH1 LAMA4 LY6L AQP1 PTGER4 SNX9 SLC10A2 PLEKHO1 PLPPR4 IL18R1 RAB7B GPR160 TC2N ARG1 LRP11 RANBP3L SCMH1 ADD3 SERPINI1 SCUBE2 RUNX2 NWD2 WNT7A SLC7A8 ZNF8 CCNB1 NPL LIMS2 KCNJ16 ATP10B EGFL6 KIF18B CSRNP1 ID1 MKNK2 COL16A1 CIT TIMP3 LMAN1L MICAL1 CRYL1 GPCPD1 CLIC5 FBN2 RIPPLY3 STK32B WARS1 ANTXRL RNF19B RIBC2 SLC2A5 RXYLT1 NEK10 GRK1 ASB9 MDGA1 SMIM3 NYAP2 ABCA1 COL4A4 ZSCAN30 SPSB2 MAP2K6 MX2 CCNL1 TLR4 SEL1L3 SGCG WDR72 LPO SLC6A3 TSPAN2 GSDMA ALDH1A1 CHRNA9 IRS1 DOCK2 ZNF532 GAS2L3 TMEM38A SLC9A5 SYK ACTG2 ID3 IL22RA1 ASF1B MYCL KIAA0040 DUOXA2 TMEM236 FXYD2 STAP2 CRB2 ITGA7 TM4SF5 TMEM35B TPX2 MPO ONECUT3 DSC3 CSRP2 CLRN3 DMBT1 RGS10 CKM PIF1 ZCWPW1 SVIP RDH12 FAM178B PRKCI SLC5A7 TNFRSF8 DDIAS PAOX PPP2R3B FAM184B RAC2 CAPS2 SH2D5 SLC25A41 EPSTI1 CLDN7 PLXDC1 SLC19A2 GALNT18 MYRFL WNT3A SCN10A SLC39A10 TGFB1I1 UMODL1 PLSCR4 AKT3 RUMY1 CHST4 SLC43A2 CDH1 FST RNF39 ITPKB KNTC1 CIB2 TSPAN11 PSTPIP1 BCAR1 TRIM24 MCF2L2 ALCAM AHR GPRIN3 NRG4 ANGPTL2 ARHGDIB ABCC2 ZNF135 SLC5A9 SHCBP1 CDC20 CCNA2 ATP1A2 C1QTNF2 LMNB1 MYBPC3 SGF29 SPIN2B QTRT1 ZFAND2B CXCR5 KIFC1 LARP6 PIRT SMTN LMO4 XYLT1 BCO2 TLE6 MYPN ITGA1 MATN4 COL27A1 OAS2 MISP RNASE4 NEB DBP FAM3D SLC6A5 MAMDC2 CABP1 CENPF HPSE CXCL10 CXCL14 KNDC1 TET1 NTN4 SLC1A3 FAXDC2 IRF9 VWA5B1 BMPER BMP4 CHAT CDCA3 KRT15 ROBO1 GREM1 OBSL1 ABTB3 DRP2 PDE4D AKNA FANK1 MZB1 KIF20A ARHGEF6 GAB2 GRAMD1A AHRR KDM7A PIM1 ADAMTS12 ZBED2 YARS1 CALD1 DDC IRAK1 FFAR2 PDGFRB RELB FLNC TSPAN18 DNAI2 UHRF1 ELK3 GALNT4 TRIM29 CDK5R1 ERMN CKAP2 ADGRG7 LMOD1 DHRS11 NR1I2 COL26A1 TMPRSS2 MALRD1 NFIL3 PDLIM7 TOP2A MAP3K7CL CYSLTR2 PRSS36 SLPI TGFB2 SLC26A4 CRMP1 RASAL1 SOWAHA CCNO SLC1A6 MAP1A STC2 SLC22A1 COL6A2 PTPRH NR1D1 SNAI1 NFATC1 RASGRF1 ATF3 TPST1 TGFBI STYK1 ZNF598 GEN1 MAPRE2 ZBTB7C INHBE ACACB CD74 SNX20 FBXO5 S100A12 LAMA3 ATF4 GATA2 NOSTRIN SNTA1 COLEC10 TMCC3 SYT8 ADAMTS14 PPP1R18 HSPA6 TXNIP TSPAN7 ZNF23 CFAP65 LINGO3 MKI67 ACSM3 CENPO PABPC4 ARHGAP11A CCL4 CDKN2A FILIP1 DNAJB9 TRERF1 FBXO40 ERICH3 SYNJ2 GPR179 TNFAIP8 BECN2 IGSF9 TNNT3 GRAMD1C GADL1 STARD9 CAV1 SYNC MTBP RNF43 TPMT LMO2 PCDH17 SLC38A4 NDC80 GAS1 DEGS2 KMO CPA4 ADRA1B LRTM2 TIGIT ANK2 SLC12A5 ITGB1 PROP1 IL18 ZNF488 KCNJ1 FGD6 FNDC9 PRPSAP1 ASPHD2 DNAH7 STMN4 CEP104 TROAP ETS2 STIL TACR1 DUSP9 ASPG KCTD15 RTN2 ACE PKDCC GYPA ACSBG1 CTBS SVOP HSPA9 GJA8 ITGAM COXFA4L2 POU6F1 GPX2 ATOH8 ARRDC3 CTIF SPDL1 ADARB1 BAMBI GATA4 ARHGEF9 SRM CCDC112 SPEG TNNI2 LY75 SCN3B TACC3 TMEM190 CLSPN MYBPC2 EIF4E1B POLR3D PTGES3L TK1 LAPTM5 AQP5 SLC26A9 KIFC3 ADGRB2 SACK1B PLEKHS1 AGXT EPHA1 ECEL1 MSX1 DNAH12 PKP1 PLIN4 MXD3 FHL3 PROX2 GFRA1 PPBP S100A7 SAMD11 CPSF4L CCL2 TMOD2 IFI6 ARL4D PPP1R13B P2RX7 RYR2 ZNF316 FOXN3 PDK4 BATF3 ETV4 CYP1A1 ESPL1 ARID5A SPAG5 SGO2 ALKAL1 PTPRK GLRX MAGI1 METRNL FAT4 ZC3H7A DEFB1 CACNA1A PCLAF SLC3A2 DERL3 ASB15 ERICH6 ASPM PCDH10 BANK1 GRIP2 FBXO15 NR5A1 RSPH14 CTSZ XIRP2 SUPT3H POLE2 ADGRV1 FAM3B RGS4 CTHRC1 BUB1B CCDC13 UNC45B NAALAD2 P2RX1 SLC25A48 MARVELD3 MASP2 ILDR1 GIMAP4 OLFM1 SLC44A4 ALPL COL8A2 TSLIG3C ENPP3 PALLD GJA1 KLHL30 IL1R1 SLC34A2 ARHGEF39 GPR19 AEBP1 GCNT3 SPRY1 ARTN LSP1 AGBL4 CFAP99 NCF2 STEAP3 KCNK17 PREX1 CENPE CDCA5 ITIH4 GTF2IRD1 CARD14 ANKS4B DEPDC1 SIGLEC5 CAPSL PIP5KL1 ROR2 TAGAP PBX1 MAFG SCIN SLC27A2 MUC20 SCNN1D ATP6V0A4 ELMOD1 HELZ2 SLC6A19 GNG2 ITGA3 NR2E1 TMEM47 DNAH11 RIPOR2 KLHL21 TMEM223 NKX3-1 ARAP3 TMEM123 CD248 HENMT1 PLB1 PLCB2 KIF26A PRR15 CABP2 CFAP58 TMC7 ABCB1 ARHGAP8 MTCL1 GKAP1 THSD4 MESP2 DGKD PER2 PVRIG MORN5 NTMT1 EIF1 PIP5K1B ANKDD1B GLI1 MATN1 FUT7 SPDEF SLC39A8 LY6E ADM2 FLRT3 ADCYAP1R1 CILP2 NRL PDZK1 DTX1 JAKMIP3 EEF1A2 MYL2 MFSD12 KCNT2 STX3 TNNI1 GC THBS1 ZNF628 MX1 FRMD4A PLA1A SPTLC3 ERN1 FLVCR2 SIT1 LRRN3 PDGFC CXCL11 ZNF37A HERC6 GPX3 GHRHR EPDR1 XAF1 SLC38A11 LRRC66 ANOS1 TLR7 CD38 GFOD1 ADAM8 CPED1 SLC45A1 NOS1 CCNB3 RAMP1 SYT2 CENPL LRRC31 TMEM200A UNC13C CPAMD8 CHRM1 RBFOX3 RRP8 A1BG HS3ST3B1 MICALL2 PTGFRN GALNT3 ADAM28 DUSP5 EDNRA RPA3 RNF166 CDH5 DCX CDKL5 HHEX IL23R TLR6 SLC2A3 DPYD ITGA8 TNFSF10 RAB39B HFM1 GTPBP2 ANLN BCL2L10 CD3G GLIPR1 HSF1 SRPK3 SLC38A3 SLC1A4 KIF21B CPS1 MMP13 LCN2 TBATA CCN1 IGSF23 NELL1 CEP128 ALDH1A3 PRDM16 SPRED3 ADGRF4 ADAM19 ISG15 SGK1 ASNS ALPK1 CALCR CDKN2C TMEM117 NRP1 PIWIL4 BRINP1 CNNM2 KITLG PKDREJ TXNDC16 E2F2 KCMF1 P2RY2 CDC50B CCNB2 CDH4 CLCNKA OSTN SLC6A17 VGF BCAS1 MSRB3 CYP11A1 ACP3 CCDC60 SLC17A2 OSER1 NCAPH TRIM15 RGL3 HMMR ABCA12 LIPH RBP3 FAM171A1 SYCE1 NDN ACBD7 TRIML2 PPP1R15A TNNT1 ELFN2 BIRC5 HBEGF AQP8 RABGGTB DUOXA1 HRK IGFBP1 ZBP1 MYOM3 GADD45A PPM1J SEMA6B LPAR1 LYZ CCL5 UBQLN4 DAO USP18 MACC1 SPAG16 SMOX SPATA16 VRK1 PIWIL3 NLRP5 CCDC190 HOXC4 UPK1B KCNIP2 MRPL48 LENEP FCGR3A SEMA6A NEURL3 PTPRR REC8 POU2F3 FNIP2 RIGI ACTN2 BTG1 ERBB3 EPS8L3 RTP4 TRPV2 TMEM92 TNC KCNE3 AP1M2 DHX9 ZPLD1 DAB2 KNL1 ARRDC4 TFEB FOSL1 SATB1 GRM3 MYL9 KLHL6 PPARG SERPINF1 HSD11B1 LCP1 LRRIQ1 PRICKLE2 KRT80 SCNN1B CACNA1G ZNF423 HDC PIM3 FREM1 CA7 HECTD2 EPHA4 AMACR AATF SLC6A8 SACK1D KLF8 LTB4R ASIC4 EPHA7 UBALD1 ADGB SLC7A5 ATF7IP2 FAM171B CILP MTHFD1L ITK GALNT5 RGS2 JPH2 KCNQ2 BPIFB2 GSTA1 MAFF KCNJ10 CHD5 SPC25 SPTB KIF15 GABRQ GATA3 TRIM36 ELMO1 NDNF GNG7 IL10RA ENTREP1 CCDC175 SLC6A9 GSN SDC2 PIK3CG GNB3 MAMLD1 NUPR1 PRDM11 PLEKHD1 GJB3 HOXD1 PTGS1 IFIT1 STS MAL2 PDE7A OAS1 FGF21 NDRG2 SRF ZPR1 NDUFAF4 HERC5 CD4 ADIRF VNN2 DPPA3 PLK3 CAPN9 DDX60 GARNL3 DYNLT4 PRUNE2 KRT23 NKX6-3 FSTL1 JAKMIP1 SFTPB TP53I11 WDFY4 TOMM34 ITPRID1 CCL28 CAVIN2 CDH2 KCNN3 C4BPA CCDC146 LRATD1 DYDC1 ELL3 AQP3 ITIH3 ANXA2R LAMA2 LAMB3 HMGA1 LY6G6C AREG CREB3L1 SLC52A3 ALKAL2 TMEM45A FAM81B ST8SIA4 TLDC2 EVA1C PRAP1 ITGAX TMEM35A GPR155 CD300LG GATA5 TMEM107 NGF NCCRP1 UTS2R NCAPG CYBRD1 KIF2C PSCA GIMAP6 TGM2 HMGCS2 ERCC6L COL4A3 WNT5A NKAIN1 ASAH2 KCNK2 FANCI FRMD4B GADD45G ARHGAP44 GPRASP3 NEIL3 XPOT BMX VGLL3 ANK1 FMOD GPR157 ATF5 RECK CFAP46 LGALS13 PPP1R3B ADAMTSL4 CHST9 FOXN1 LIPT1 CDCA2 CDSN ATP10D CYP7A1 GPR158 HSPB7 UBE2C CFAP92 CKAP2L TGM5 ATRNL1 CMSS1 PPFIBP2 RASSF2 GP5 SGK2 HAPLN3 NKG7 SMIM24 CENPA TLR1 CHMP4A CFAP61 ERBB4 FHL2 ACKR2 ECSCR TPPP3 PROKR2 INSYN2B MFHAS1 ARMCX3 NADK2 TTK TMOD1 UNC80 ZWINT ANG LEUTX KCNIP1 BAG2 MYBL1 PCNA CYP39A1 MLC1 RIOX2 IFIT3 EIF4EBP1 TMEFF1 SIK1 GDF15 TPRN TRIM63 KIF11 CDC25C HES4 CEBPG PDX1 PLXNC1 PYCR1 FGFBP1 BSND PCLO GABRB3 NUF2 SRGAP3 CLCN5 TTC23 SLC2A4 ZFR2 NES RGS9 CDH6 TENM4 CLDN9 RHPN1 OLFM3 SHC4 EDNRB PRF1 MLPH DHX58 KLC3 CES1 BOC GRB10 MYO1D NUSAP1 EPM2A RSAD2 DNALI1 PBK ATP2B2 EPS8L1 TMEM154 MEGF6 LGI4 DACT1 DDIT3 CBR1 CATSPERH SLC10A1 SUSD2 DNAAF6 ADAMTS9 ATP2A3 SLC38A5 GCNA NPC1L1 PPFIA4 SH2B3 MACF1 ARHGAP25 TPM2 IRF5 DIAPH3 OPN4 FAAP24 CFAP184 APOBEC1 PRR11 IL33R DIP2C SELENOP SLC46A3 S100A1 B3GNT3 PCDH18 FGFRL1 TTN BMP2K IQGAP3 CBS GINS1 GRIN2D CBR3 MYC NXPH3 TF CAPN6 NME5 HOXB13 PIK3IP1 COL14A1 TRMT9B ACTA1 MGAM2 MUC13 ZFAND2A COQ8A EPHA3 TM4SF4 GDNF DEPTOR POF1B STRA6 GPA33 PLCD3 IMMP2L VCAM1 PVALB GMIP RIN3 SPHKAP LGR4 PLS1 SFRP4 CAVIN3 PAX5 ARMCX4 CNDP1 RHCG PXDC1 DLG4 FMO5 FIGN BMPR1B B3GNT7 LSM11 PRDM5 CDCA8 F3 TBX15 MNS1 TG RGCC RSPH4A KCNIP3 TAMALIN TSPAN32 EXTL2 FXYD6 ENPP1 CEBPB PTGDR2 KALRN CDH17 MOB2 GLDN HIPK4 KCNS3 VEPH1 TBC1D32 DSEL C2 OPLAH PCK2 G0S2 SLC52A2 CMPK2 VDR KIAA2012 APOB RYR3 KIF20B LRIT3 CIP2A DUOX2 APOA4 MAP3K20 WIPF1 CFAP44 HES7 MATN2 CAMK1G RHOG NEGR1 EGLN3 CCNF RAB27B CCDC178 CLDN1 E2F8 TPPP SMC2 CFAP54 URAD KSR2 KIF14 RAB17 VTCN1 FGG ADD2 KLF4 TMPPE SLC25A21 RTN1 CD79A IL33 SCNN1A SRA1 SFTA2 ZNF783 ACTG1 SGO1 LGR6 AARS1 ASTN2 ADGRD1 NUAK1 SV2C CCDC160 SURF2 PLK1 PTHLH INPP4B SCN11A GXYLT2 CDKL4 ISM1 FBXO39 KIF26B SAXO2 GDF10 MFSD2A TTC23L TAL1 IRF4 COL1A1 TBX2 OASL GPR171 FAM107A HP STK39 PHLDA2 TNMD PRPH NCAPG2 BDKRB2 PEG10 MOB3B SLC13A1 KLC2 GALNT15 RAB3IL1 MYL7 ADM5 SOAT2 MMP25 DNAI3 PTGFR MTHFD2 UACA IL17REL ZNF202 SYN3 MRC1 PDE3A FAM25A SUCNR1 FRMPD1 MKX CLCA2 TNN DAPL1 EDN1 KLRG2 DAW1 HNMT RHOBTB1 RNF128 ZHX2 TNS4 UPB1
